Paper: PMC11974235
Source: Rummagene, which extracts columns of genes from supplementary tables. Genes are given as human symbols even where the study used another organism, and not in the table's order.

Column: 41065_2025_Article_418.nxml-Table_1-Gene
Genes (6): ALOX12 CDC25A CDCA3 EZH2 GAPDH HSPB1
